Paper: PMC12628932
Source: Rummagene, which extracts columns of genes from supplementary tables. Genes are given as human symbols even where the study used another organism, and not in the table's order.

Column: 40246_2025_Article_843.nxml-Table_4-Dosage_SensitivityTS_score_3
Genes (12): ARID1B, DLL1, DMD, EBF3, EHMT1, FMR1, FOXC1, HNF1B, PAFAH1B1, TCF4, TGIF1, TRIO
